Paper: PMC9760811
Gene lists read by software from the paper's tables and supplementary files (Rummagene). Names were converted to human gene symbols, whatever the organism studied; row order is not kept.

Column: fcimb-12-1048519.pdf-2-Unnamed_1
Genes (6): CSF1 HAVCR1 LEP SRC TNFRSF1B VEGFD
